Source: Rummagene, which extracts columns of genes from supplementary tables. Genes are given as human symbols even where the study used another organism, and not in the table's order.

Genes (1030): A4GALT, AAK1, ABHD11, ABHD18, ABLIM1, ABR, ACER3, ACOX1, ACOX3, ACSM1, ACTN1, ACTN4, ACTR10, ADAM10, ADAMTS2, ADAP2, ADARB1, ADD1, ADGRL2, AFF1, AGAP5, AGR2, AHCYL2, AHNAK2, AK3, AKAP11, AKAP13, AKAP9, AKNA, AKT3, ALDH1A2, ALG2, ALPK1, AMD1, AMMECR1L, AMOTL1, ANAPC16, ANAPC5, ANKRD10, ANKRD13A, AP1S2, AP1S3, AP3S1, AP4S1, APAF1, APCDD1, APIP, APOL6, APOOL, APP, APPL2, ARFGEF1, ARFGEF3, ARHGAP26, ARHGEF12, ARHGEF17, ARHGEF40, ARHGEF6, ARHGEF7, ARID5B, ARK2N, ARL15, ARL6IP6, ARL8A, ARPC1A, ARPC2, ARSD, ASB8, ASXL1, ATG4B, ATM, ATOSB, ATP1B3, ATP6V1H, ATP9A, ATP9B, ATXN2L, AZGP1, AZI2, B3GAT3, BAG1, BAIAP2L1, BAP1, BCAS3, BCKDHB, BCL10, BCL2A1, BCLAF3, BCR, BDH2, BECN1, BICD2, BMAL2, BMP2, BRD2, BRD4, BTBD1, BTBD2, BTBD7, BTN3A3, C11orf58, C11orf68, C12orf43, C17orf75, C22orf23, C5orf24, C6orf132, C6orf62, CA5B, CAAP1, CACNA1H, CALCOCO2, CALML4, CALU, CARD8, CBFA2T2, CBR4, CBS, CBX5, CCAR1, CCDC127, CCDC50, CCDC57, CCDC74B, CCDC8, CCDC9, CCL3, CCNL1, CCSER1, CCT8, CD200, CD320, CD44, CDC42EP3, CDK13, CDK9, CDKL1, CDKN2C, CEACAM5, CELF1, CELSR2, CEP350, CEP68, CEP70, CERK, CES3, CFAP44, CFAP97, CFD, CHCHD4, CHD6, CHI3L1, CHMP4B, CHMP4C, CHST11, CHST14, CHST6, CHTOP, CIPC, CLEC2D, CLIC5, CLK1, CLMN, CLPX, COG6, COL12A1, COL18A1, COL6A3, COP1, COQ2, COQ4, COQ8B, CORO1C, CORO2A, CPEB2, CPM, CPOX, CPPED1, CPSF3, CPT1A, CRIM1, CRLF3, CRYZL1, CSAD, CSE1L, CSNK1A1, CST3, CTC1, CTNNB1, CTSA, CTSB, CTSS, CTSZ, CWC27, CX3CR1, CXCL16, CYB5D2, CYBC1, CYCS, CYP1B1, CYP20A1, CYP24A1, CYP27A1, CYP4F11, D2HGDH, DAD1, DAPK3, DARS1, DCHS1, DCP1A, DCTN5, DCUN1D3, DDA1, DDHD2, DDX3X, DDX46, DELE1, DENND5B, DENND6A, DEXI, DGCR2, DGLUCY, DHX15, DHX16, DIP2C, DLGAP1, DMTF1, DNAJB12, DNAJC24, DNAJC3, DNMBP, DNMT1, DNTTIP1, DOCK4, DOCK6, DPM2, DPP9, DPY19L2, DTWD2, DTYMK, DUS4L, DUSP12, DYNLRB1, DYRK1A, EAPP, EDEM2, EFNA1, EFNB2, EFR3A, EHD2, EHF, EHMT2, EIF2A, EIF2AK2, EIF2AK4, EIF2B4, EIF2S3, EIF3D, EIF3H, EIF5, EIPR1, ELAPOR1, ELK1, ELL2, ELP2, EMP2, ENAH, ENGASE, ENKD1, ENTPD7, ENY2, EPM2AIP1, ERBB3, ERF, ERH, ERI1, ERMP1, ESR1, EXOC4, EXTL3, EYA2, FAM120B, FAM13A, FAM161B, FAM171A1, FAM193A, FAM20B, FAM221A, FAM234A, FARS2, FBL, FBXL19, FBXL20, FBXO10, FBXO38, FBXO9, FBXW2, FBXW8, FGF7, FGFRL1, FHIP2B, FITM2, FLNB, FLOT2, FNBP1, FNDC3B, FNIP1, FOSL2, FOXN3, FOXO4, FOXRED2, FRMD4A, FRMD4B, FRMD8, FUT2, FUT3, FXYD6, FYCO1, FZD3, GAB2, GABRE, GABRP, GALNS, GAPVD1, GAREM2, GATD1, GCFC2, GCLC, GFPT1, GGA2, GGCX, GJC1, GLE1, GLG1, GLS, GNB4, GNE, GNL1, GNL3, GNL3L, GNPTAB, GOLGA1, GOLGA3, GOLGA4, GOLGB1, GON4L, GPAM, GPATCH8, GPCPD1, GPR107, GPR137, GRAP, GRB10, GRPEL2, GTF3C4, GTF3C5, GTPBP10, HAAO, HADH, HAPSTR1, HAUS2, HAUS3, HEATR3, HECTD4, HERC2, HERC3, HEY1, HIF1A, HIP1, HIVEP1, HLA-B, HLA-DQB1, HLA-DRB1, HM13, HMGB3, HMGN1, HNRNPDL, HNRNPLL, HOOK3, HOXA5, HSBP1L1, HSD17B2, HSDL1, HSPA12A, HSPD1, HTRA1, HYCC1, HYCC2, ICE2, IDH2, IFNGR2, IGF1R, IGF2, IGF2BP2, IGFBP7, IL17RA, IL17RB, IL17RD, IL18R1, IL4I1, IL7R, INSL3, IQSEC2, IRAK1BP1, IRAK2, IRX3, ISLR, ITGA6, ITGB1BP1, ITPKB, ITPR2, ITPRID2, IWS1, JAG1, JCAD, JMJD4, KAT6A, KAT8, KATNBL1, KATNIP, KAZALD1, KCNE3, KCTD15, KDM5A, KDM5C, KIAA0040, KIAA1143, KIDINS220, KIF1C, KLC1, KLF5, KLHL12, KMT2E, KMT5B, KRAS, KXD1, LAMA4, LAMB1, LAMC3, LARS1, LASP1, LCLAT1, LCN12, LDAF1, LDB1, LEFTY1, LENG9, LETMD1, LGALS3, LGR4, LIMD1, LMAN2, LMBR1L, LMTK2, LNX2, LOX, LPCAT4, LPP, LRRC57, LRRN1, LTBP3, LUC7L, LY6G5B, LZTS2, MACC1, MACROH2A1, MALSU1, MAML2, MAML3, MAP1A, MAP1B, MAP3K2, MAP4K5, MAP7, MAPK13, MARK3, MATR3, MAVS, MBD4, MCAT, MCCC1, MCFD2, MCM3AP, MCPH1, MCUR1, MDC1, MDM2, MDM4, MED13, MED15, MED17, MED20, MEF2A, METRNL, METTL25B, METTL2B, METTL6, METTL9, MFAP1, MFF, MGAT3, MGAT5, MGST3, MICA, MICAL2, MICU2, MIDN, MIER2, MIS18BP1, MKRN1, MKRN2OS, MLPH, MOAP1, MON2, MORC4, MPHOSPH8, MPRIP, MPST, MPV17L, MPV17L2, MR1, MRE11, MRGPRF, MRI1, MRPS12, MRPS30, MRTFB, MTCH1, MTCL2, MTMR12, MTNAP1, MTRF1L, MUC20, MUC4, MUC5B, MXRA5, MXRA7, MYC, MYG1, MYL9, MYLK, MYO6, MYORG, MZT2B, N4BP2L2, NAAA, NAIF1, NAP1L1, NDFIP2, NDUFA5, NDUFB1, NDUFS1, NDUFV3, NEDD9, NEIL1, NES, NEU3, NEURL1B, NFE2L2, NFIA, NHP2, NICN1, NLRP2, NMD3, NNMT, NOP9, NOTCH4, NPAS3, NPLOC4, NRP2, NSD1, NSD2, NSFL1C, NTAN1, NUP42, NUP43, NUP50, OGA, OGFOD1, OGFOD3, OLFM2, OPA3, ORAI2, OSGEP, PACS2, PAFAH1B1, PAK4, PALLD, PARP3, PAWR, PCDH7, PCDHB16, PCF11, PCGF3, PCM1, PCMTD1, PCNX1, PCP4, PCYOX1L, PDCD4, PDE4DIP, PDLIM5, PDP2, PDPR, PDS5B, PDXK, PEAK1, PEX13, PEX6, PFDN5, PGGHG, PGM2L1, PGM3, PHAX, PHC3, PHF19, PHF2, PHF3, PHLDA1, PHLDB1, PHYKPL, PIGC, PIGG, PIGR, PIGX, PIK3CA, PIK3R4, PIM3, PIP4K2A, PITPNM2, PKM, PLAA, PLAUR, PLD1, PLD2, PLEKHA5, PLEKHG2, PLEKHH3, PLK2, PLPP5, PLXNB2, PNISR, PNKP, POFUT4, POLG2, POLM, POLR1G, POLR2J3, POU5F1, PPFIBP1, PPIL2, PPM1B, PPM1K, PPP1CB, PPP1R12B, PPP3CC, PPP4R3B, PPWD1, PRAF2, PRKACB, PRKD2, PRLR, PRMT2, PRORP, PRPSAP1, PRR14L, PRR16, PRRT2, PRRX2, PRUNE2, PSIP1, PSME3IP1, PSMG2, PTEN, PTGR3, PTPRS, PUDP, QPCTL, QTGAL, QTMAN, QTRT2, RAB11A, RAB1A, RAB2B, RAB31, RAB5A, RABGAP1, RABL3, RAC1, RAD1, RAP1B, RAP2B, RARS1, RASL12, RBBP9, RBCK1, RBM14-RBM4, RBM3, RBM5, RBMS2, RBSN, RCBTB1, RELB, REPIN1, REPS2, RETREG1, REV3L, RFT1, RFX7, RFXANK, RGS2, RHEX, RHOBTB3, RIC1, RIGI, RND3, RNF125, RNF149, RNF216, RNF24, RNPEP, ROBO1, ROR2, RPAIN, RPS16, RPS20, RPS5, RPS6KA3, RRP36, RSBN1L, RSF1, RSRC2, RSU1, RYK, S1PR3, SAMD3, SAMD4B, SASH1, SAYSD1, SBNO2, SCAF11, SCAP, SCNN1A, SDAD1, SDC2, SEC22C, SEC24B, SEC62, SEMA3F, SENP2, SENP6, SEPHS1, SERINC5, SFRP4, SGSM2, SH3BP2, SH3D19, SH3PXD2A, SH3YL1, SHANK3, SIK2, SIK3, SIRAL2, SIVA1, SLC11A2, SLC12A6, SLC16A5, SLC1A5, SLC20A2, SLC22A17, SLC25A16, SLC25A27, SLC25A37, SLC25A45, SLC26A2, SLC2A11, SLC2A3, SLC35F5, SLC38A12, SLC39A1, SLC39A8, SLC45A3, SLC46A3, SLC4A2, SLC4A4, SLC5A1, SMARCC2, SMARCD2, SMC5, SMG1, SMURF1, SNED1, SNRPD3, SNX14, SNX15, SOX17, SOX9, SPC24, SPG11, SPG7, SPNS1, SPPL2A, SPRING1, SPTBN2, SRGN, SRP19, SRP54, SRP72, SRXN1, ST6GAL1, STAM, STAR, STARD3, STAT3, STAT5A, STK17A, STK4, STMP1, STT3B, STX2, STX6, SUB1, SUPT16H, SVIL, SVIP, SWAP70, SYAP1, SYCE1L, SYNGAP1, SYNJ2BP, SYNPO2, SYNRG, TADA2A, TAF1B, TAF1C, TAF8, TANC1, TANGO6, TAOK2, TAPBP, TBC1D2, TBCEL, TBKBP1, TBL1XR1, TCF12, TCF7L2, TENT2, TENT5A, TEP1, TERF2, TES, TET2, TGOLN2, TGS1, THAP12, THRA, THSD4, TIA1, TIAL1, TIMM50, TIPE1, TIRAP, TJP2, TM4SF1, TM7SF3, TM9SF1, TM9SF3, TMBIM4, TMC5, TMC6, TMCC1, TMED4, TMED6, TMED8, TMEM119, TMEM120B, TMEM131, TMEM140, TMEM165, TMEM177, TMEM184A, TMEM184C, TMEM192, TMEM231, TMEM259, TMEM63A, TMPO, TMT1A, TMUB2, TMX1, TNC, TNFRSF1A, TNPO1, TNRC6A, TOM1L1, TOP1, TOPORS, TOR1AIP2, TPM3, TPM4, TRAF1, TRAP1, TRAPPC10, TRIM27, TRIM38, TRIM52, TRIM65, TRMT10B, TRMT2B, TRMT9B, TRPC4AP, TRUB2, TSC1, TSHZ1, TSHZ2, TSPAN31, TSR1, TTC17, TTC19, TTC21B, TTC9C, TTL, TULP4, TUT4, TWSG1, TXNRD1, UBA1, UBE2D2, UBE2D3, UBXN2A, UBXN4, UBXN7, UGCG, UGGT1, UGGT2, ULK1, UNC45A, UPF3A, UQCC5, USF3, USP12, USP15, USP34, USP37, USP40, USP53, VCL, VDR, VEGFA, VHL, VIRMA, VPS29, VPS53, VWA3A, WAC, WASF3, WBP1L, WDR13, WDR31, WDR4, WDR45B, WDR81, WSB1, WWTR1, XBP1, XIAP, XPA, XPNPEP3, XPO5, YES1, YTHDC1, YTHDF1, ZBTB2, ZBTB22, ZBTB3, ZCCHC2, ZCCHC24, ZCCHC8, ZFX, ZHX1, ZHX3, ZMIZ1, ZMYND8, ZNF124, ZNF135, ZNF207, ZNF217, ZNF254, ZNF264, ZNF317, ZNF318, ZNF320, ZNF329, ZNF331, ZNF343, ZNF346, ZNF358, ZNF414, ZNF431, ZNF440, ZNF500, ZNF512, ZNF524, ZNF557, ZNF559, ZNF562, ZNF566, ZNF579, ZNF587, ZNF587B, ZNF611, ZNF613, ZNF620, ZNF621, ZNF69, ZNF704, ZNF708, ZNF710, ZNF746, ZNF768, ZNF770, ZNF780B, ZNF785, ZNF83, ZNF841, ZNF844, ZSWIM1, ZSWIM4, ZSWIM6, ZSWIM8
Column: pone.0110163.s001.xlsx-SNV-Gene_refGene
Caption: of 260 protein-affected variants overlapped with the somatic mutations in the cancer (COSMIC) [23] (**Table S1**)  Detail information of the identified single nucleotide variants. (XLSX)  Click here for additional data file

Genes (356): ABCC4, ABCD3, ABRAXAS2, ACACA, ACTN4, ADAMTS1, ADD1, ADI1, ALG13, ANKRD10, ANKRD27, ANTXR1, ANXA11, AP1S2, AP3D1, AP3S1, APOL3, ARF1, ARID1B, ARMC8, ARPP19, ATAD1, ATAD3B, ATN1, ATP2B4, ATP5IF1, ATP8B1, ATXN1, BAZ2A, BCAP29, BCL2L2, BCL9, BIN1, BRD4, BRWD1, BRWD3, BTBD7, C15orf40, C1QC, CADPS2, CALM2, CAPN6, CASP4, CCDC39, CD59, CDC14B, CDC27, CDC42BPA, CDK1, CDS2, CEP164, CEP350, CEP43, CFAP69, CFL1, CHD2, CHD6, CHML, CHMP1A, CHRAC1, CHURC1, CMTM4, COL4A5, CPD, CPSF1, CRAT, CREBRF, CREM, CSNK2A1, CYP20A1, DAXX, DCK, DDX47, DENND6A, DENR, DHX40, DLGAP4, DNAJC15, DNAJC5, DSTYK, DTX3, DUSP22, EHBP1L1, EIF3J, EIF4E2, ELK4, ENC1, ENTPD5, ERMAP, EVI5, FAM120B, FAM174B, FAN1, FAR1, FBXL12, FBXO22, FBXO32, FGD6, FOSB, FOSL2, FOXRED2, FUBP1, FZD7, GANC, GATAD2B, GBP1, GCC2, GCNT4, GLCE, GM2A, GNAS, GNL2, GPR173, GUF1, HBP1, HECTD3, HERPUD2, HIPK2, HMGB3, HNRNPD, HNRNPK, HS2ST1, HSPA2, ICOSLG, IFT122, IGF2, IL1RN, IRAK4, ISOC2, ITGA1, JMY, KCTD2, KDR, KLF2, KRT8, LAMB3, LANCL2, LDB1, LHFPL2, LIMS1, LRRC14, LYPLA1, LYSMD3, MAML1, MAPK1IP1L, MAPK8, MAST3, MBNL1, MCC, MCL1, MCTP2, MCUB, MED14, MEF2A, MEST, METAP2, MGP, MKLN1, MLH3, MLPH, MNMIP1, MPRIP, MTCH1, MTCL2, MTDH, MTR, MX2, MYO9B, N4BP1, NALF1, NATD1, NCOA4, NCS1, NDST2, NEDD9, NEIL1, NFIA, NFIB, NFKBIZ, NKIRAS2, NOA1, NPR3, NR2F2, NRDE2, NUSAP1, ODF2L, OGT, OLFML2A, OSBPL8, P2RY14, PAFAH2, PAG1, PAN3, PCBP2, PDE7A, PDP1, PDS5A, PFDN5, PGGT1B, PGR, PHC3, PHF3, PHKB, PHLDB1, PISD, PKP4, PLEKHO1, PLRG1, PLXND1, PNKD, PNPT1, POLR1F, POU2F1, PPIC, PPM1K, PPP1CB, PPP1R12A, PPP1R3D, PPP2CB, PPP6C, PRKACB, PRPF18, PRPF38B, PRRG4, PSMB1, PTEN, PTGR2, PTPRB, PXMP4, QRSL1, R3HDM2, RAB1A, RAB3D, RAI2, RAPH1, RBM14-RBM4, RBM5, RBPMS, RDH10, RETREG3, RFX5, RHPN1, RIMKLB, RNF152, RNF168, RNPC3, RPRD1B, RREB1, RSPH3, RTF1, RTL10, SAFB, SAP30L, SART3, SATB1, SECISBP2, SENP6, SGSM2, SLC23A2, SLC25A10, SLC2A3, SLC35F6, SLFN12, SMARCC1, SMARCE1, SMG7, SNAPC1, SOS1, SOWAHC, SPAG9, SPAST, SPATA7, SPIN1, SRRM1, SRSF11, SSH1, ST3GAL1, STAT3, STT3A, STX10, SUDS3, SUPT7L, SYAP1, SYNJ2, SYNPO2, TADA2B, TARBP1, TCF12, TCF20, TENT4B, TFCP2, TGIF2, THRAP3, THSD4, TIMP3, TM9SF2, TMBIM4, TMEM127, TMEM185B, TMEM209, TMSB4X, TMT1A, TNFAIP8, TNPO1, TOB2, TOP3A, TPGS2, TRAF6, TRAPPC13, TRIM35, TRIM38, TRIM4, TSLIG2, TTBK2, UBA5, UBP1, UBR2, UBXN4, UFL1, UFM1, UFSP2, UGT8, UQCRB, USF3, USP13, VAMP4, VANGL2, VCPKMT, VPS13B, VPS50, VRK3, WASL, WDR86, XKR6, XPO7, YPEL2, YPEL5, ZBTB4, ZBTB7A, ZDHHC7, ZFAND5, ZFC3H1, ZMPSTE24, ZMYM4, ZNF14, ZNF275, ZNF384, ZNF471, ZNF503, ZNF516, ZNF562, ZNF629, ZNF766, ZNF93, ZSWIM6, ZXDC
Column: pone.0110163.s002.xlsx-Indel-Gene_refGene
Caption: variants overlapped with the somatic mutations in the cancer (COSMIC) [23] (Table S1 and **Table S2**)  Detail information of the identified short insertions and deletions. (XLSX)  Click here for additional data file

Paper: PMC4201519
